Paper: PMC12721125 (part 16 of 164)
Source: Rummagene, which extracts columns of genes from supplementary tables. Genes are given as human symbols even where the study used another organism, and not in the table's order.

Column: peerj-13-20467-s006.xlsx-c5_go_v2023_2_Hs_symbols-Unnamed_56
Genes (2140): PIP4P1, KIF5C, TNFAIP6, ECM1, PHKB, DHH, MPST, CNKSR1, BOLL, APPL2, NCBP3, RNF212B, TRMT13, SPAG5, MTMR14, TCF15, RUBCNL, NEU1, ANO3, CCDC88A, MASP1, ERN1, CDK6, NDST2, SOD2, PKP1, CD47, TLR6, AUNIP, SPPL2C, PLA2G5, OTOA, CDH23, CEACAM8, DEFB130A, SORL1, CPT1A, B4GALT6, POT1, MID2, DIMT1, PTPMT1, WASL, GLRA1, SOX2, CDH3, CHP2, EEF1AKMT4-ECE2, STX7, CBS, CHFR, FBLL1, CLTB, GOT1, SEMA4D, FASN, GABRG2, NMI, ANXA11, DDX39B, PTCH2, NCALD, DNASE2, MMGT1, ERBB2, FOXO1, PRKCZ, ARHGAP39, FANCA, GLS, TP73, BASP1, EYA1, C9orf72, OTUB2, LHX2, DDIT3, BNC2, MYD88, CHID1, CLTC, TFE3, DAPK2, PLA2G10, SRI, DLAT, DIS3L, KISS1, VTN, TMSB15C, FGF13, MTERF1, HTR3C, ARF6, ASIC2, DBF4B, DCST2, EYA2, HSPD1, TARDBP, SYT12, ALX4, EIF4ENIF1, CXCL13, CHRM1, BTN2A2, PCSK9, BCL2, CRKL, SCX, VLDLR, H1-8, BLOC1S3, SOX8, PTX3, PIM3, BAG3, VAV3, KCNJ11, BEGAIN, TOMM20, CBX1, HNRNPK, GCK, MMP2, BNIP3, MED6, ZDHHC15, NPAS2, SOD1, PPBP, CAPZA1, CCL19, SLC16A6, ATP5F1C, CHRNA4, PIK3R1, DTX2, GRIN2C, WNT10B, USP1, KDR, PRMT5, OPRK1, GPR20, PSMC3IP, PGF, CLDN4, MED28, EXO1, TUBGCP3, RAB11FIP2, ATP6V1H, BAZ1B, SFRP5, PTPN6, NHERF2, PTK2, CHRNA5, ING2, LRRC7, HLA-G, WDR77, CDK5R1, FOXC2, RPLP1, ASCL1, PFKFB1, INHA, EOMES, ASXL1, GNA13, KIF4A, RPA2, BIK, DBI, RHOG, SCARA5, DTNBP1, DNAJA3, NDUFA12, KCNC1, NXN, PDIA2, PTPRE, PYGO2, CES1, IL4, PTPRJ, HYAL2, TBX21, TNNT1, NALCN, PDE8B, KRIT1, KHDC3L, PRDX3, CHP1, GINS3, LMNA, MUC7, MAP1S, KIT, SMAD7, IGF2, SNAI2, LYN, FABP3, SPTB, COLEC11, ESPL1, MSMP, BRPF3, CCDC39, CHMP6, LIMA1, PTPN2, TAF11L4, GRB2, NRP1, MFN1, GNPAT, FARS2, ITGA3, TICAM1, ARHGEF15, CPTP, LIPG, ARPC1B, F2R, NSD2, TNFAIP3, FRMD7, TAF5L, ADRB2, TLR4, BACE1, TRPC7, PEA15, CRTAP, ATP6V0D1, PDPK1, ANGPT1, B9D2, CXCR4, BAAT, TIPIN, SLC1A3, EDN3, LDHD, UMODL1, GRB14, DCBLD2, PRR7, CYP3A4, AVIL, SLC37A3, FOLR1, AP1M2, SLITRK6, NUMBL, PPP3CA, ELOVL6, EGFR, CPNE9, SNRPD1, ARFGEF1, OCRL, CASP6, SLC2A14, CCDC62, ASF1B, HYAL3, SELE, TMEM14C, IFIH1, CYP2U1, TERF1, DENND4C, MYO7A, IRF2BP1, LAPTM5, SERPINB6, SULT2A1, SARM1, DPP10, CENPS, ROBO3, AP2M1, RCC2, CRABP2, CD38, FBXW7, EPHA4, DSG1, EPHA7, H3C14, TRIM38, ZNF830, MAML1, PDCD6IP, DDX28, LHX1, MKRN2, ALG13, GALNT3, NAGLU, NFKB1, YTHDC2, TSHR, KIF2B, TRIM21, CD151, SEPTIN7, BBS2, AVPR2, NGFR, INPP5D, CUL4B, CRH, HRH3, IGF2BP3, MBD3L5, LHX8, MMADHC, CRADD, CAV1, GSDMD, RHOH, C1QL3, SH2B3, FGF9, HIPK1, ILRUN, EIF2AK2, AURKB, TRIL, FKBP1B, GPAM, TERT, MBD1, H3-5, HOATZ, SNAP25, RAB27B, IGFBP2, HPRT1, CASP8AP2, PMM2, FABP1, AP3B2, TGFB2, SYK, FGF7, KCNQ1, AKAP5, NKX2-5, ALS2, ARC, COX7A2, EZH2, APOA2, ARAP1, CACNB1, RPS23, PAH, HIF1AN, KIF16B, CACNA1H, LRP1, EFNA1, LPL, ANO6, BRIX1, ACSS1, HSF1, CACNA2D3, ARPIN, NDST4, VCPIP1, APP, H2BC12, HEY1, SLC5A1, ADCY2, ATP5ME, SNX6, IGF1, NTHL1, WNT5A, FBL, DAGLB, DEFB1, DONSON, GPHA2, DKK4, YAP1, PCBP3, C1QL2, FXYD7, SEL1L, NR1H4, SOX17, FBXO6, SIRPA, CCL2, CNKSR3, GIP, RPL36AL, CNR1, M1AP, DDX47, MOG, ATP6AP1, HFE, PARD3, ARHGAP32, FAM20A, KIF5B, NOXO1, KLHL18, GRP, KCP, BRAF, PER2, STAG2, CDK18, CXCL6, TOP2A, C1GALT1, S100A14, KRT3, PML, NFRKB, H2BK1, SMARCC2, FEV, SMARCAL1, SIRT7, SMARCA4, NUP155, CBR4, PINX1, KYNU, ATG101, CAMLG, AR, NFKBIZ, SCN5A, SLC4A3, RANBP9, MT-ND2, RPS15, BACH1, CD40, EIF3C, CPE, EFL1, MYC, TUT1, CD81, NLGN3, CEP290, EDEM2, PDZK1, FOXC1, CASS4, BCCIP, GRIK4, EPS8L3, TTK, BMP4, CPEB3, SLC34A1, HR, UBE2G2, RBM22, LRP8, KHSRP, LRP4, NOS1, HEXIM1, ATF1, CDA, DGAT1, CALM2, TOE1, SET, PLAC8, RAB6B, CUL3, CBX6, ASPNAT, DNAJB6, CASP3, CLEC16A, CCDC63, SGIP1, HDAC2, MRGPRX2, HDAC3, ALDH6A1, IRS1, PADI2, FBXO4, SUMO4, GLRX2, BCL2L12, FGFR2, SOX11, CRBN, HIC1, NDUFAB1, PINK1, PCID2, KCNJ8, GNPTAB, ALDH1B1, LRRK2, CCKAR, DSE, DGKB, CSNK1E, STAT6, HLA-DRB1, CDC25C, DAZL, KLRC4-KLRK1, ATP6V1G1, EMX2, CCR7, ZCCHC7, CAND2, EPS8L1, AKR1C3, ERCC6, IL18, GLIPR2, LFNG, HUS1, MINPP1, CFAP43, LCK, YWHAB, RPL7, FGF8, EXT1, DSN1, SF3A1, ATP11B, DHX9, ASCL4, CLEC3A, CAV2, RACK1, SERPINE2, GRIK5, SMCR8, NLRP10, DICER1, CD3D, F3, SLC39A12, KCNA6, BAG4, STBD1, DNAI4, VEGFA, H2AB1, ARL13B, SLX1A, CFAP141, CCND2, BBS4, HLA-A, CORO2B, SRSF3, TNC, CLCN3, SNX10, ITGA1, OPRPN, IFIT5, CROT, CHMP1B, LPAR1, APAF1, DPF2, CCL17, CPS1, SEMA7A, ZNF365, RRP9, TAS2R4, HHEX, SLC36A4, DDX5, SYT5, MBD3, FAP, MAPK11, RUFY3, FGFR3, PRDM6, LDLR, CACNA1F, DDR2, CDKN2B, SLC10A1, DMRT3, CLASP2, TMSB10, TPPP, HEATR5B, GALNT10, COMMD1, PPARG, MEX3B, MEGF8, NDUFS4, ANTXR2, RADIL, DNAH1, BLOC1S5, DOK3, TXNRD3, PAX5, TFRC, KCNH3, COG3, MAPK8IP1, ECT2, TNXB, AP1S1, CDK13, OPTN, ZMIZ2, SEPTIN4, TACR1, SLC46A2, KCNE5, EFNA3, MT-ND5, UROD, FGF6, SF3A2, ENO3, PTPN22, C1RL, CENPU, EPHA1, CTBP1, CLBA1, SARS1, GHRH, RNF19B, S100A7, GOLPH3L, PLK1, THEM4, EGR3, CD9, AK4, PTPN1, TRPV1, SYT8, HIPK2, VAV1, FADD, CHRNA10, HMGCS2, TAF2, JHY, JUN, ARHGEF2, IL4R, GBP4, EZH1, METTL3, NUDT13, TIAM1, P2RY12, CYP4A11, RAB1B, ACER2, HSPG2, GPHRA, TNFSF13, MIOS, INAVA, DCD, FBN2, CD70, PGLYRP2, C8B, PRLR, SIX2, CFH, NKD1, EXT2, ZRSR2, HYCC1, HLA-DRB5, BGLAP, GRHL2, CCKBR, DLC1, CSF2RB, TRA2B, IGF1R, CCL7, IER3, LAMB1, PLA2G2F, GCM1, AXIN1, COL1A1, RABGGTB, GABRA2, MAPRE1, DECR2, APOA5, NPY, SLC6A13, NKX2-1, TRAF7, FTCD, ADORA2B, ZSWIM8, DHRS4, UGT1A1, MYO1B, ANKLE1, DUSP2, PRELID2, TPO, GRK6, PTCH1, CCP110, MT-ND6, BFSP1, NCBP1, RHOA, SPO11, REEP6, ATP6V0A1, OLIG3, DLG1, LMAN1, GNAT1, VPS37A, FGF18, PARK7, TICAM2, GNA15, CD55, HNF1B, DUSP4, ENTHD1, CHEK2, TAFAZZIN, SCNM1, SPRY4, BEND3, SERPINB9, EGF, TMEM64, HS3ST1, DCTN4, PCBD1, OR10A2, GPLD1, NKX3-1, MDM4, RPTOR, GBF1, PTPRC, HGSNAT, GAPDH, AKAP1, DVL1, OR5D16, JAK2, FFAR1, EZR, BUB3, TTYH3, BMPER, SNX33, LRP2, TIGIT, KEL, LIN28A, CD80, DNAH17, PDPN, F8A1, CCN3, RPS24, IRX1, ESR1, CEP192, ATP1B1, KMT2A, KRT18, TIPARP, RUNX1, DRD2, FERRY3, CSF2, GBP1, OGT, STAP1, DHX57, APELA, DNAJC9, ENKUR, CNGB3, CCAR2, HTR3E, TPM1, NPC1, KDM5D, ERC2, ILDR1, IPO7, HEG1, AGK, LIPE, GRAP, IHH, SLC6A2, IL1B, TNFSF11, MICOS13, TTLL6, GUCA1A, INSR, SH3GL2, CCL24, MLNR, ASIC4, MSTN, HIF1A, HRC, SLC16A4, LRRC24, JAK1, SCRIB, OAS2, GPR37, APOBEC3F, NMBR, RIMS4, SVEP1, TRAPPC2B, NDUFB1, DLG3, ARL8A, CTH, PDE8A, DUSP3, CD27, ROCK2, CXCL9, EIF3J, DENR, PITPNM2, FFAR3, SNAI3, ADTRP, C9orf78, MYBBP1A, VMA12, CXCL11, HNRNPU, MCM8, MRPS10, PKD1L1, FER, C4BPA, CCR2, SRSF1, ANKRD54, TPRN, DND1, TNF, MDGA1, IFNA17, CEP89, NR3C1, DNAJC2, DYNLL2, MUC13, RAB32, RAB11FIP1, MYH9, SERINC3, MMP14, BAP1, DCAF5, NCF1, PROS1, CLN3, PCBP4, VCP, PIP4P2, NBN, PPM1M, LIN7B, RXFP1, MGARP, CMTM7, ME2, TP53BP1, SIRT5, CD19, ANKRD1, ERMP1, TIMP3, CYBA, DUSP10, CDT1, FOXE1, NQO1, ARL6, NDUFB4, ZNFX1, MAP3K11, COX7C, DMTF1, SZT2, CDADC1, SLC6A18, ATG14, SLC25A6, GFRAL, MARS1, COL6A5, FGD3, SPRR2E, EMX1, ZFP36L1, GOT2, DNM1, MAPK3, TREM2, COL2A1, TELO2, FURIN, CAVIN1, GRIA1, MARCHF7, ENPP3, PDXP, ATP6V0B, CAMK2B, SEMA5A, CMA1, NLN, ADSS1, EDNRB, MYO3A, SKP1, SYT7, CHCHD2, GATA3, CA11, NAPA, GHSR, MS4A3, BBS7, NEK10, TCTN1, CTSG, CBX5, CCL3, SPAG6, ST3GAL1, CYP2R1, ATF7IP2, SRD5A2, GABRB2, COPS3, KAT5, RAP2C, ATG2A, SAR1B, RRAS, IL21, POU4F2, SCT, CCND1, CLSTN1, IFT57, DENND3, PYCARD, ASB6, GAL3ST3, KCNE2, DPM1, TSC22D3, AP1S2, CHMP4A, DCLK2, PTGES3, CD300LF, HRAS, ATP6V1G2, MFAP4, ARHGAP5, CNIH3, ZC3H7B, ASIC1, SASH3, GRIN1, ACLY, EDN1, WASHC5, RAMAC, DAG1, TTC36, CPEB4, NOTO, SOX9, IFT52, SLIT3, SLC25A16, CTTN, KRT79, TAF4, AKR1C4, SPIRE2, RPGRIP1, SNAI1, CADM1, GLRX3, RAB27A, RPS6KA6, PLXND1, POLD1, HOXD9, CTSD, NME5, SNAPC5, CUX2, CSPG5, LRRC55, PPM1N, SLC16A12, CITED1, LCE3B, CLDN5, NLGN1, FOS, ACSL1, FGB, RPE65, LYPLA2, RAB7A, INSM1, GP1BA, XCL1, SLC8A2, NDUFB7, STOX1, TTBK1, EIF4A3, NKX2-2, CYP3A7, CD99L2, OGG1, CARM1, HIPK3, NTF4, PPP1R8, GRM3, EPB41L4B, KRT6A, CXXC5, CCL4, WNT2, ATP2B4, CALM3, NOTCH1, CR1, BPIFA1, DYNC2I1, LAMA1, HTR3A, ATF5, DOT1L, NHP2, ARRDC1, LSG1, CD28, SLC26A5, KNTC1, AGRP, DNM2, P4HA1, AKAP8, STARD4, SYCP1, CACNG4, SOSTDC1, EP300, KCNK5, ATG5, CDK7, SLC47A1, COL5A1, PTCD2, ANG, ELOVL1, DLX5, SETMAR, CAMKK1, STRADA, GLYR1, ATF4, IRGM, CIRBP, CNTRL, SREBF2, PPARD, FXR1, DAGLA, OR10D3, RBM20, EVC, IMMT, ATR, CAT, ST8SIA1, LMOD2, JTB, ADAR, RDX, NKX2-3, FGF21, AOAH, PRKACB, GSTP1, WNT3, CARD9, NF2, SNX27, NPC2, CENPP, EIF2S1, MLST8, GRK1, DEFB104B, RNASE7, ARMC5, TMEM131L, ARHGAP44, TESK1, RUVBL2, SECISBP2L, RAPGEF3, SAMD4B, E2F4, AOPEP, RTN4, KCNAB1, SUZ12, EDC3, SFTPA2, BTK, TGFBR2, B4GAT1, ATP2A1, BCAS2, DDX59, ESYT3, APLP2, MYO1C, NRBP1, IL1R1, TRPC5, SMO, FHL1, CACNA2D1, TCIM, ARHGEF7, HACE1, CXCL2, IRS2, CHCHD10, CAMK2D, STX2, DHX58, MAIP1, KRT84, VCL, PANK2, ANKRD17, ERFE, PPEF1, KRT1, TNNT2, SEMA5B, CTNND1, CHST4, BIRC7, DCT, ATP2C2, HES5, BICDL2, BCL7C, RPA1, GJB2, ZFYVE28, AK9, OSBPL2, ARHGAP1, CD58, CLEC7A, ORMDL3, CASP8, NDN, RABEP2, NCKAP1L, ATM, GAD2, AUH, DPM2, SMPD3, LIPA, TESC, CTNNB1, BCAT2, NUDT8, PLVAP, GNGT1, FCRL3, TRO, PDCD4, FLT4, SMTNL1, TRPC3, CDK5, CAMK2A, VPS54, PDCD5, CDK2, CDK2AP2, IMPACT, CACNG2, MED29, OR13C2, DEDD2, HSPA1A, TLR3, PDX1, MAPRE2, BCL10, AGBL4, RPS6KB1, TERF2IP, SDHD, FABP5, ST3GAL2, SLC38A1, GSPT1, PABPC1L2B, CERCAM, LILRB3, DKK1, KLHL22, KCNMA1, SMAD2, OPN5, FOSL2, ANKFY1, NR1H2, EPHB1, IFITM2, RPP21, CHGA, PWWP2A, BUB1, ALDH3A2, GBX2, ZFAND6, MED17, H3-3A, IL6, TSNARE1, ETNK1, RPS6, C10orf90, UPF1, KLHL12, ALDOB, ITPR2, LEP, ESRP2, PPP1CA, CDKN2A, POU4F1, RTN2, GSTK1, LRRC4C, H4C11, SLC26A7, ARID5B, SEC24D, ALOX15B, CALR, NTRK2, EIF3F, TIMM10B, HMGCL, FHL2, MAP9, HTR6, NSUN3, PDGFB, ZSCAN21, EPHB2, CHORDC1, UBA1, EFNB2, MTM1, PCMT1, DKKL1, ATAT1, CENPVL1, BDNF, NPPA, CLEC6A, PIP, SLC12A2, CYP4F11, NCOA1, PKD1, CCL11, ALOX15, PHLDA2, GPX1, ATP5MGL, BMERB1, SHLD1, UXS1, ARID2, CTNNA3, AURKA, GRIN2B, GHITM, BMP7, SNCA, KIF3B, SLC25A28, PDE5A, GFRA1, LDHC, NIT2, HIPK4, SIRT2, DDO, SLIT1, FRMD8, CCR6, GSK3B, ERI3, CORO1B, CCDC42, ATP8A2, FOXA1, TIPE1, EXOSC6, PPP1R2, MED27, FYB1, UHMK1, HSPA5, CCNO, CEBPE, ITGAD, FBLN1, SPA17, LAMTOR1, PSMD10, TANK, GLRA2, PRKACA, IYD, FPR2, MAP1B, LMOD3, NFYB, NME7, IFT122, AMIGO1, CAPN6, PDGFRA, KLHL15, ATP6V0A2, MTA3, APOBEC3C, CTDP1, HTR2A, CD300A, H2BC8, PLAT, CATSPER2, ARPC2, DGKQ, RIPK2, ATP13A4, AQP3, GPR183, CWC27, FGF2, GIPR, ITGB7, CDC42EP3, IFNL1, CATSPERT, ARL1, KCNK2, TET1, GC, PNPLA2, SLC2A6, PAIP1, KIFBP, ITGAM, RMI1, FBN1, CETN2, PTPRN2, CEBPG, E2F7, FGF23, KCNK10, CLIC6, FCN1, CTNS, CBLC, STX5, CUX1, BAG2, SHLD2, ARG1, ARRB2, RNF115, HLA-F, DEGS1, BIN1, NLRX1, ERRFI1, MRPS2, SEC31B, ING1, LILRA2, SULT1C2, INSIG1, FKBP1A, AXL, P2RX7, FYN, MTPN, MATN1, CMTR1, SEPSECS, RET, ANLN, OSBPL1A, PIK3CG, RAB3GAP1, GOLGA2, HYAL1, GABRA5, PSEN2, CNGB1, SLC39A3, CIZ1, CX3CR1, LARGE1, IFNW1, TPR, CCL21, ING5, HBA1, GORASP1, CSNK2B, BCL2L1, NPM2, CDIN1, CD4, SERINC5, CALCA, CD36, IL18RAP, CEMIP, OR10R2, CD74, FOXN1, CD40LG, PLK3, SFRP1, KDM4A, PPP2R1B, FETUB, GPR27, SLCO1B1, SMAD4, HCRT, INPP5K, SLC38A9, GNA11, S100A1, INTS8, COL25A1, ATP1A2, CSRP3, GLI1, CATSPERG, FOXA2, SRR, CCL14, AREL1, IL17D, ACOT7, GREM1, CDKN1A, ACSM2B, GABRD, SLC6A6, CPLANE2, ARHGEF1, BMAL2, GGA1, TREML4, NPHP4, NARS1, PABPC1L2A, GUCY2F, BMP2, DISC1, VDAC2, GOLGA8K, C1S, DHX36, MAPK1, GM2A, ATP6AP2, CPAP, SCN8A, APOC3, ATF2, GLMN, RPL39, FUT7, COX5B, GSK3A, LTBP4, CAMSAP2, TBX5, MCHR1, DACT3, MED25, UMPS, EAF2, MAPK14, CCBE1, BRINP3, MRPL30, DIAPH1, G3BP1, LTF, TMT1A, MGST1, CETP, SEMG1, UBE3A, PIGY, P2RX5, PXMP2, PAX6, SMPDL3B, LCTL, CORO1C, L3HYPDH, C4BPB, COPG1, CSHL1, ITGB3, SUPT16H, SIDT1, CTSH, PAX2, MRPL32, GLI3, GOLGA6B, LTO1, RASGRF1, TRAIP, VGF, CLDN10, CXADR, TNNT3, ANKRD50, POLR2J2, PRDM16, CNTNAP1, ITM2B, AQP1, ATP7B, LGALS3, ANGPT4, ECH1, XRCC5, CTSV, CLASP1, OPN1MW, ANGPTL4, APOL2, TXLNG, NDFIP1, RARA, GCKR, ATAD2, LIF, TRIM26, TRIM68, ATP2A3, TP53, BMP5, PEX19, GFUS, HSPA2, CTBP2, LGI1, SFN, TAF11L10, CHRDL1, HMGCLL1, EPPIN, DECR1, TCF3, YPEL5, APC, CHRNA9, IPO5, GATA4, ATP2B1, ATP7A, CFTR, FCER1G, FLII, CYP2C8, SPG7, IL6R, FASTKD3, PKD2, APH1A, PABPC4, TGFA, KREMEN1, VHL, HBB, CYP1B1, ATG4D, PRDM7, FOXL2, KCNN4, DUSP15, HES1, ITPKB, SNPH, CRYAA, PAN2, PRKAR1A, CEP43, REEP2, GNL3L, C1QTNF1, C1QC, ADRA2A, DDX23, NELL1, ATP1B3, PFN2, USP46, LEO1, ATF6, BCL2L11, CUL1, FOXO3, ENDOG, HSP90B1, DEFB107A, USP17L12, SYVN1, PTGIS, CABP1, CD79A, CD34, IL40, IL12B, SFRP2, C14orf39, ACACA, AGAP2, LRP5, HAX1, TAF3, CCL15, FLNA, ENTREP1, BAX, HENMT1, PPARA, ADSS2, GPR88, NLRC5, TOMM70, HNRNPF, NDUFA8, AP4M1, SHLD3, OLFM1, LGALS9, ANXA1, CRAT, PRKCA, TASL, LARP1, SRF, CARF, LACTB2, C5AR1, PUM2, FXYD5, SMOC2, CATSPERH, KCNJ2, RPS4X, FOXN3, SLC19A1, MEF2C, DDX60, NAA11, HSPA1B, CX3CL1, CDH11, ARHGEF5, HPCA, ACOT6, BMPR1A, SMAD6, RNF168, NOD2, FGG, B4GALT5, PABPN1, CCNB1, RASIP1, RASAL3, STX17, HMGCS1, PQBP1, SLC6A9, RBM46, LPCAT1, DCLRE1A, BCKDHB, DNASE1L3, OASL, CDC16, STRC, SETD7, ULK1, NEMF, HOXC13, EML2, CERT1, CASR, CTDNEP1, UBE2V2, HROB, ENPP2, CD24, ITGAV, CYP27B1, CYP2A6, NODAL, TACR3, SSC5D, DOCK5, SOCS2, BRSK2, GALNTL6, SMARCD3, PRKCQ, CDH5, ZBTB7B, ROBO2, DDX1, AP2S1, PHF8, BDKRB2, ATG9B, IDO1, BRIP1, SLC12A3, PRF1, BRINP2, SYT9, GOLGA4, RAC2, C3, COQ10B, ALDH2, LPCAT2, SKP2, IFI16, PLEKHM2, ASIC3, OPHN1, GAK, GATA2, PPP2CA, CD163, WT1, RPS11, FGL1, NEDD4L, UFM1, SEH1L, SLC28A3, SPAG16, SLC7A1, HSD17B4, RPL5, CLDN2, IMMP2L, APLP1, DHFR, APOA1, AGTR2, VIPR1, ZFAND2B, PRKN, ATP6V1B1, CHAT, CCL26, LEF1, UBQLN1, MORF4L2, ALK, CSNK1G3, BATF2, NOX1, RAP2A, ANKRD24, BIRC5, APOBEC3A, RASGRP4, WRN, CDK3, CYP7A1, CUL4A, EDNRA, PAICS, KATNB1, ST3GAL3, SS18L1, EFNA5, GORAB, KRT9, HSP90AA1, CLN5, TIRAP, EIF4G2, FZR1, SLIT2, ST8SIA2, SPTBN1, SULT1E1, ACSL5, ITGB1, PSMB8, PDGFRB, GUCY2D, LAMTOR5, NAV3, S100B, KCNIP4, PPP1R15B, ANK2, BABAM2, AJAP1, GCA, ARAF, BRAT1, IFNA5, URI1, NOS2, NUP188, BRD4, CHRM3, VDR, COL8A2, SOX4, AMBRA1, PKP3, MAPK8, MYO9A, B2M, TCF23, CLIP1, SPTBN5, CDC42BPA, PDIA3, NPVF, APOE, HCAR2, NIPSNAP2, APOA4, CSH1, PAK2, ADCY1, POLD3, RPS5, ITPKA, ALG14, NR4A3, CCL25, ETFB, HMOX1, MOXD1, PPP1R27, CELF1, BBLN, CHODL, CYFIP2, RIMS2, UCN, MYRIP, BMPR1B, TANC2, APIP, HRG, BCAN, F2RL1, ALDH1A2, PHACTR4, FABP9, TAF9, INIP, KRTAP10-6, HDAC5, USP15, VIL1, CAPZA2, CFAP73, CDHR1, CORO7, SLC66A2, NRDE2, ATP4A, CSNK1G2, BCL11A, NAPEPLD, HDAC4, RETREG3, MAP1LC3C, PIGK, BRD2, OPN1MW2, ADCY5, RIPK1, RAB29, ANTXR1, MLYCD, CNN2, RAB8B, NUP62CL, ARHGAP40, FGF10, DAZ3, CBX3, RAB8A, FAAH, NPPC, RAB3A, TRIM67, TGFB1, NFE2L2, GK2, EMC2, AP5M1, ARMC2, DACH2, NAT10, DOCK8, PRKCH, FANCB, HBA2, BMPR2, RASGRP1, GZF1, FGFRL1, CFLAR, LIMS1, MRPL55, CLDN1, KNSTRN, GABRR2, FOXP3, GRK2, SLC5A11, IL4I1, PLCG2, DMD, PRKAG3, CYRIB, GCLC, MTOR, XDH, CC2D2A, CYP46A1, IL12A, FGR, NOS3, ACSL6, HASPIN, TOR1A, EXOSC2, MET, ITGA2, PAX8, NEO1, PDK4, DNM1L, HOXC5, VAMP1, CHD7, PER1, CACNB4, SLC7A6, PLA2G6, ZP3, ESYT2, MED19, CEP170B, SORT1, PPIB, RGS2, MRPL4, EDEM1, PCIF1, MAGEA2, AGO2, ARHGAP28, BMP8A, NTNG2, CDKN1C, SPI1, STEAP4, SLC66A1, LGR4, LHFPL5, ATP2B2, NUP85, PDE12, RBBP7, PLEKHA7, LILRB4, CXCR1, RBBP4, MYO6, CRACD, RAD50, HLA-DPB1, CNOT2, AMER2, RC3H1, RBP1, KCNIP2, SLC17A8, PLEKHA4, GPT, IL1RAP, IQCB1, ATG7, PKDCC, PARP3, MAPKBP1, HCN2, SLC52A3, SLC2A1, AMOT, UTY, SLC1A2, DDT, NF1, CDC37L1, NSDHL, OXA1L, CALB1, CST7, NPEPL1, KCNMB1, NFAM1, VAMP2, NFKB2, HMGA2, OLIG2, CFP, ARF5, ITPR3, BLK, BLM, COX15, IL12RB2, WDTC1, REST, FOXH1, KLRD1, EIF4E, ITGA4, AJUBA, FAM107A, AKT1S1, CACNG1, KCNA2, SESN3, TH, CCL5, PPP1R3D, ANXA2, CDC42EP2, GCN1
